Paper: PMC10782721
Source: Rummagene, which extracts columns of genes from supplementary tables. Genes are given as human symbols even where the study used another organism, and not in the table's order.

Column: 12864_2024_Article_9963.nxml--Mitochondrial_MT_locus
Caption: positions confirmed by both bioinformatics approaches are given per sample per tissue in Datasets S**2**  Point heteroplasmies (PHPs) detected within the mtDNA coding region in 9 out of total 11 individuals. Two individuals’ samples do not exhibit PHPs in the coding regionMT-ND1MT-CO1MT-CO2MT-CO3MT-CYBMT-ATP8MT-ND4MT-ATP7MT-ND5MT-ND6
Genes (9): MT-ATP8, MT-CO1, MT-CO2, MT-CO3, MT-CYB, MT-ND1, MT-ND4, MT-ND5, MT-ND6
